Paper: PMC459208
Gene lists read by software from the paper's tables and supplementary files (Rummagene). Names were converted to human gene symbols, whatever the organism studied; row order is not kept.

Column: 1471-2105-5-75.nxml--Gene_Name
Caption: were removed from the study. What remained were 64 models (i.e. m = 64): **2**  Gene names and RefSeq IDs of the sequences used in this study. Data from the UCSC Genome Browser [42] April 2003 assemblyGene NameAIM2ASCCIAS1DEFCAPMEFVNALP10NALP2NALP8PYC1PYPAF4PYPAF5RNO2
Genes (8): NGFR FADD CARD18 CRADD TNFRSF1A CASP9 APAF1 FAS

Column: 1471-2105-5-75.nxml--CARD
Genes (20): CASP4 BIRC3 CASP2 CASP5 APAF1 CASP9 NLRC4 CRADD CARD10 CASP1 RIPK2 BIRC2 CARD18 CARD9 CARD14 CARD8 BCL10 CARD6 CARD11 NLRP1

Column: 1471-2105-5-75.nxml--Unnamed_4
Genes (21): FAS MYD88 DAPK1 THOC1 IRAK3 ANK3 TNFRSF21 IRAK2 NGFR TRADD TNFRSF10A ANK1 FADD CRADD TNFRSF10B IRAK1 TNFRSF1A ANK2 RIPK1 PIDD1 TNFRSF25

Column: 1471-2105-5-75.nxml--Unnamed_6
Genes (11): NLRP3 NLRP6 NLRP1 AIM2 PYDC1 NLRP4 NLRP8 NLRP10 NLRP2 NLRP12 MEFV
